Paper: PMC9197625
Source: Rummagene, which extracts columns of genes from supplementary tables. Genes are given as human symbols even where the study used another organism, and not in the table's order.

Column: 7117014.f1.xlsx-table_3-Gene_name
Caption: Supplementary Tables 1–8 were uploaded to the submission system. Supplementary Table 1: Detailed information on pancreatic cancer samples from the TCGA data set. Supplementary Table 2: Detailed information on pancreatic cancer samples from the three validation data sets including GSE62452, GSE71729, and GSE78229. Supplementary Table 3: A total of 67 immune-related genes with prognostic significance (p-values < 0.01 in both the log-rank and Cox analyses) were selected for further analysis. Supplementary Table 4: Detailed information on the differentially expressed genes between the C1 and C2 subgroups. Supplementary Table 5: Detailed results of the gene ontology (GO) analysis including the biological process (BP), cellular component (CC), and molecular function (MF). Supplementary Table 6: Detailed results of the Kyoto Encyclopedia of Genes and Genomes (KEGG) enrichment analysis. Supplementary Table 7: Genes with the difference in the mutational frequency between the C1 and C2 subgroups. Supplementary Table 8: Detailed information on the genes in the brown module of the weighted correlation network analysis (WGCNA)  Click here for additional data file
Genes (67): AGER AHNAK CGB7 CORT CXCL10 CXCL11 CXCL17 CXCL9 DKK1 EIF2AK2 ERAP2 FABP12 FAS FGF17 FGF22 FIGNL2 GDF11 GNRH2 GREM1 IL11 IL11RA IL18 IL1RAP IL20RB IL31RA IL6R INSL5 ITGAV JAG1 KRAS LEAP2 LMBR1L LRSAM1 LTB4R LTB4R2 MAVS MC1R MET MUC5AC NCK1 NPR1 NRAS NTF4 OSMR PAK2 PCSK2 PDGFC PIK3CB PLAU PRLR PSPN RFXAP RXRA S100A10 S100A14 S100A16 S100Z SCG2 SEMA3C SEMA6C SFTPA2 SLURP1 STAT1 TNFRSF10A TNFSF10 TRIM5 TYK2

Column: 7117014.f1.xlsx-table_7-Hugo_Symbol
Genes (54): ABCA13 ABTB3 ADAMTS12 ADAMTS16 ADAMTSL4 APBA2 ARID1A ATM BPTF CDKN2A COL11A1 COL22A1 COL5A1 COL6A2 CSMD2 CSMD3 DCHS1 DMBT1 DNAH10 FAT2 FAT3 FAT4 FBN3 FLG FLNA FLT4 GNAS HECW2 HYDIN KMT2C KRAS MAP3K21 MUC16 MYO18B NTF3 OBSCN PAPPA2 PCDH15 PCDH9 PCDHB7 PEG3 PLEC RELN RNF43 RREB1 RYR1 RYR3 SMAD4 TENM3 TGFBR2 TMEM132D TP53 TPO TTN

Column: 7117014.f1.xlsx-table_8-probes
Genes (360): A2ML1 ACY1 ADAM8 ADAMTSL5 ADAP1 ADGRF1 ADM AHNAK2 ALDH3B1 ALPP ALS2CL AMIGO2 AMN ANGPTL4 ANKRD1 ANXA8 ANXA8L1 AP1S3 AQP5 AQP6 ARHGEF26 ARL14EPL ASPG BEAN1 BICDL2 BIK BLACAT1 BMP4 C11orf91 C12orf56 C19orf33 C6orf15 C8orf74 CABP4 CACNA1G CALB2 CALHM3 CASP14 CATSPER1 CBLC CCDC166 CCND2 CDA CDCP1 CDH3 CDSN CGB2 CGB3 CGB5 CGB7 CGB8 CIMAP2 CLDN4 CLIC3 CLMB CNGB1 COL17A1 COX6B2 COXFA4L3 CRABP2 CRACR2B CRCT1 CREG2 CRYBG2 CSF2 CST4 CST6 CSTB CTAGE9 CTSV CYP24A1 CYP27C1 CYP2W1 DCBLD2 DCST1 DCST2 DHRS9 DKK1 DMBX1 DNAH3 DSG3 EID3 ELMO1 EPHA2 EPHX4 EPS8L1 EREG ERO1A ESPN EVPL FAM25A FBXW10B FERMT1 FGF13 FGFBP1 FLNB FOSL1 FOXD1 FOXH1 FOXL1 FOXQ1 FRMD5 GALE GAS2L2 GBP6 GFUS GJB3 GJB4 GJB5 GJB6 GNA15 GPR78 GPR87 GPRC5A GPRC5D GPRIN3 GRB7 GREB1L GRHL1 GSDMC H1-2 H2BC5 HAS3 HMX1 HOXA10 HOXA11 HOXA13 HS3ST1 HSPA1A HSPA6 ID1 IFITM10 IFNE IGFL1 IL1R2 IL1RN IL20RB IL31RA IL36G IL36RN INF2 IQANK1 ISG15 ITGA2 ITGA3 ITGB4 ITGB6 IVL KCNA1 KCNA7 KCNN3 KCNN4 KCP KCTD12 KISS1 KLHDC7B KLK10 KLK6 KLK7 KLK8 KRT13 KRT14 KRT15 KRT16 KRT17 KRT19 KRT4 KRT5 KRT6A KRT6C KRT7 KRT78 KRT9 KRTCAP3 LAMA3 LAMB3 LAMC2 LANCL3 LBX2 LEMD1 LGR6 LHB LIPK LRRC8A LY6D LY6E LY6G6C LYPD2 LYPD3 MACC1 MALL MAN1A1 MELTF MET MFSD2B MMP28 MNMIP1 MPZL2 MROH6 MSLN MUC16 MUC21 MUC4 MYEOV MYH14 NAPRT NECTIN4 NET1 NGEF NKAIN2 NKAIN4 NLRP2 NMU NTF4 NTSR1 NUDT8 OCIAD2 ODAPH OVOL1 P2RY2 PADI1 PADI3 PAEP PCDH1 PDCL2 PDE1C PERM1 PGGHG PGLYRP3 PHLDA2 PI3 PITX1 PKP1 PKP3 PLA2G2F PLAAT2 PLAAT3 PLAC1 PLAT PLCD3 PLEC PLEKHN1 POPDC1 POU5F1 PPARG PPP1R13L PPP1R3G PRAC2 PROM2 PRSS22 PRSS55 PSCA PSORS1C1 PSORS1C2 PTK6 RHOD RHOV RNF103-CHMP3 RNF223 RNF225 RP1 RP1L1 RPTN RTP2 S100A10 S100A11 S100A14 S100A16 S100A2 S100A4 S100A5 S100A6 S100P SACK1A SACK1H SCEL SEMA3B SEMA4B SERINC2 SERPINB3 SERPINB4 SERPINB5 SERTM2 SETBP1 SFN SFTA2 SH2D3A SIM2 SLAMF9 SLC13A5 SLC16A5 SLC23A3 SLC2A1 SLC39A4 SLC4A11 SLC67A1 SLC6A14 SLCO1B3 SLPI SLURP1 SMCO2 SMIM35 SNCG SPINK7 SPMIP1 SPRR1A SPRR1B SPRR3 STPG4 SULT2B1 SYT8 TACSTD2 TBX6 TDRD6 TFAP2A TGM4 TGM5 TINAGL1 TM4SF1 TMC7 TMEM170B TMEM40 TMPRSS11D TMPRSS11E TMPRSS4 TMTC1 TNNC2 TNNI2 TNNT1 TNS4 TP63 TRIM16 TRIM29 TRIM54 TRIM7 TRIP10 TRPM4 TSPAN1 TSPO UGT1A10 UGT1A7 UGT1A9 UPK2 UPK3B VGLL1 WASF3 WFDC12 WFDC2 WFDC3 WFDC5 WNT10A WNT11 WNT7A WNT7B XDH ZAR1 ZBED2 ZNF185 ZNF488 ZSCAN4

Column: JO2022-7117014.nxml--Gene_name
Caption: using the training set. Detailed information on the 19 immune-related genes is provided in **Table 1**  The 19 immune-related genes and their corresponding coefficients that were selected to construct the prognostic prediction model based on the LASSO regression modelMETSLURP1IL1RAPIL18IL31RATNFSF10CXCL11IL20RBPLAUERAP2PIK3CBEIF2AK2IL6RNPR1GDF11INSL5LRSAM1TYK2SEMA6C
Genes (19): CXCL11 EIF2AK2 ERAP2 GDF11 IL18 IL1RAP IL20RB IL31RA IL6R INSL5 LRSAM1 MET NPR1 PIK3CB PLAU SEMA6C SLURP1 TNFSF10 TYK2
